Paper: PMC11221979
Gene lists read by software from the paper's tables and supplementary files (Rummagene). Names were converted to human gene symbols, whatever the organism studied; row order is not kept.

Column: CRIONM2024-2418888.nxml-Table_1-Gene
Genes (15): APEX1, BRIP1, DCLRE1A, EME1, FANCD2, MLH1, MLH3, MSH3, MSH4, NEIL3, PMS1, POLQ, RAD23B, TP53BP1, XRCC1

Column: CRIONM2024-2418888.nxml-Table_1-Gene_1
Genes (14): ATM, BRCA1, BRCA2, BRIP1, ERCC2, ERCC6, FANCA, HELQ, HUS1B, MDC1, RAD51D, RIF1, RPA1, TOPBP1
